Gene lists read by software from the paper's tables and supplementary files (Rummagene). Names were converted to human gene symbols, whatever the organism studied; row order is not kept.

Genes (14): IFNA1, IL10, IL15, IL2, IL4, IL6, IL7, IRF1, IRF2, IRF3, IRF4, IRF5, IRF7, SPIB
Column: 1742-4690-4-94.nxml--Genes
Caption: PBMC. The results were verified by real-time PCR with the same RNA samples (Table **5**)  Comparison of mRNA responses by real-time PCR1IL2IL4IL6IL7IL10IL12p40IL15IFNA1IFNαIFNβIFNγMxTNFaIRF1IRF2IRF3IRF4IRF5IRF7PU.ISPIB

Paper: PMC2242802
